Paper: PMC3978871
Source: Rummagene, which extracts columns of genes from supplementary tables. Genes are given as human symbols even where the study used another organism, and not in the table's order.

Column: gm500-S5.xlsx-Age-DMPs-UCSC_RefGene_Name
Caption: correlation; r = −0.0343. We identified 116,603 age-associated DMPs (‘age DMPs’, adjusted P < 0.0**5**)  Additional file 5: Table S4Birth to 18 years (age) differentially methylated probes with β > 0.2  Click here for file
Genes (879): CABLES1, IFI44L, CCDC33, SLC22A8, RCSD1, TBC1D32, DVL3, POU3F1, ZBTB47, SLC25A29, FAM78B, ITGA2B, JAZF1, EBF4, PEAR1, ME1, TOGARAM2, COL9A3, PADI3, NUMA1, BAHCC1, MEIS1, DNAI2, RBPMS2, ANKRD9, LOXL2, SLC22A5, EFCC1, CHST13, SCHIP1, CCDC9B, LIMD1, ZNF578, WNT6, FOXK1, BICDL1, DYRK4, CFAP20DC, PFKP, TMEM190, CHRD, ADGRB1, TRPM4, UNC93B1, DLEU7, GPR137B, GGT7, SEC31B, CDH4, XYLT1, SECTM1, ZNF598, RAB6B, SMAD3, ADGRB2, KLHL6, ADPRH, BAZ1B, KIAA2013, UNC119B, TMEM62, ASCL2, HLA-DMA, MCM2, ANO7, KCNA6, EPS15, ITLN1, CMYA5, PI4KB, PITPNM2, CLIP4, EHD1, MAP3K12, POU2F3, ZFYVE28, RFTN1, IL16, ZNF423, PLEK2, ERICH1, PFN3, SPATA33, DCTN2, ZC3H4, TMEM278, CRABP1, PTK6, GALNT10, FLT3, PCDH12, SALL4, CPNE2, SNTB1, SERPINB1, NACC2, SPRYD3, OAF, CYP4F3, ZNF20, CDC42BPB, ACTN3, LEFTY2, AMBRA1, ANTXR2, FBXO36, PLA1A, PRRT1, NCAM2, RIIAD1, IGSF9B, CFAP45, MAML2, FBXL8, NFATC4, MYO5C, COL1A1, KCNA3, GPR132, MERTK, TRIM56, ABO, NHSL1, NKX2-3, TNNC2, USP2, HLA-DPB1, ALDH3B1, CYP2W1, TPST1, RORC, TMEM40, SH2B2, FAM89A, CD274, TMEM163, KCNAB3, LZTS2, PDCD1LG2, CHST6, POU2F1, GIPR, ZC3H12A, UPF1, FER1L6, CLK4, STK24, LPIN3, HLA-C, STK32C, TRADD, FGF17, CLEC3B, PSTPIP2, ACAP3, GSAP, ELK3, MACROD1, JAM3, NES, MDGA1, RASGEF1A, ASB16, USP35, SIX5, HOXA6, MRPL16, PBX2, TEX26, KIF21B, STMN4, SH2D7, TTLL11, ARHGAP45, CNKSR3, AKNA, BBS1, HOXA10, ZNRF1, CFAP73, ARMH1, SH3PXD2A, TMEM175, KLHDC7B, ADCK2, MT1M, FOXK2, ZAR1, GCFC2, CCN5, ADCY9, ZNF875, BICRA, HFE, TSPEAR, FGF2, THBS2, SH3PXD2B, RXRA, FZD7, FAM163A, ARMC7, TMEM132E, AVIL, NHSL3, PRICKLE2, COLEC12, SLC49A3, DHRS3, LINGO3, CPLX2, TRIM21, EHF, ECEL1, MLLT3, ABHD16A, TFAP2E, SH3BP5L, DTX4, SLC1A4, DNASE2, CS, AMPD3, PLBD1, PPP1R12C, HLA-G, KCTD5, ATG16L2, KCNJ5, SYNGR2, PITX3, LMTK1, TLR5, SETD7, SRL, CAMTA1, ASPSCR1, C1QL3, WNK2, WDR20, GPIHBP1, EXOSC7, CAVIN3, NR2E1, PAPPA, HADH, CAVIN1, RPH3AL, SLAMF1, SPSB1, UBR5, TUBB1, CHST14, TTC22, CHMP4C, DEXI, GPX3, GPR55, ARL4C, BMP2, PDE6A, TMEM140, PRKCH, ELL3, CCNI2, ATOH8, KCNH3, SYNPO, PIEZO1, CFAP77, PSMC5, PLPPR3, SPRED2, GLIS1, LRRK1, PLA2G3, B3GNT3, PRKG2, COLGALT2, PPARGC1B, DRAXIN, HLA-E, ZC3H18, SNED1, IGFN1, HLA-DPA1, MTURN, CPEB1, LRRN4, GPSM3, TP73, NLRC5, GAL3ST4, NKAIN2, ASGR1, STAMBPL1, SLC12A9, SAMM50, APCDD1, ADCY3, ILDR1, LRRN4CL, DOK5, LIAT1, TOP1MT, ZC3H3, SIRT6, CHD5, HOXB7, KCNK15, KAT6B, EBPL, TBC1D9, DNASE1L3, NPEPL1, AS3MT, SBNO2, GNA12, TG, ICAM5, PFKFB3, ZNF462, ANXA1, PGPEP1, RIPOR2, TBCD, COX14, ARHGAP1, TNS1, ST8SIA1, TRHR, PBX1, SYT8, GJA3, NME4, SHISA5, B3GNT9, TP53I13, JAK1, TGOLN2, RAB27A, NR5A1, GDF7, USB1, MOB3A, KCNJ8, NUAK2, PPP1R15A, FGD5, TNXB, EIF1, WNT10A, PGLYRP2, PYY, GLI2, PNPLA2, ZBTB46, GALNT2, SLC2A1, AIFM2, GRIK4, NR4A2, PTPRCAP, SYNPO2L, SLC35F3, CCL1, COL23A1, SPNS2, ZNF710, NUDT19, MEDAG, NOD1, DES, SKI, RAB11FIP3, CACNA1B, MAN2A2, WIF1, WNT3A, B3GNT7, KCTD18, HLA-DMB, RAPGEF4, AP2A2, PCBD2, KIF5A, TAF4, INPP5A, ACY3, MAP3K6, EVA1C, ITPKA, KIN, ESRRA, IGDCC3, SDC3, HLA-DRA, ATPAF2, RPS6KA2, VAX2, TEAD3, KIF16B, EXOSC2, RAB3C, BGLAP, RHBDL3, PEA15, SMYD4, ABCA4, LTC4S, AQP12B, BOP1, SLC17A5, GGA2, DEFB132, CTU1, FMN1, SOX18, AGRN, PLIN5, PRSS16, MYH7B, VPS37B, TAL1, TDRP, ZC3H12D, MEX3D, NACAD, EMC1, CNOT6L, SGPP2, ZNF48, ALKBH5, VENTX, RHOJ, SPHK2, EXT1, FOS, C1QL1, ADGRG3, TUBA1C, DOCK6, USP43, SEL1L3, ARNT2, SERPINB6, HECW1, TEF, PLEKHO2, PDZK1IP1, SPSB3, RPS6KB2, NOP14, ELOVL2, PCGF3, FBXL14, ALX4, KLF9, DLL1, TNFRSF8, CHRNE, SMIM3, PURA, SLC68A1, SYNJ2, CRYL1, FHAD1, C1QL2, VARS1, CNTNAP1, ARHGEF28, PTGDS, S100A8, B4GALNT1, PRPH, ZFP57, UBE2Q1, LMX1B, MAPK8IP1, ZDHHC24, EVPL, SLX9, NFIX, RNF144A, ZC3H7A, TMCO4, PLLP, NPPC, COBL, GLUD1, CLEC2L, PROSER2, CDC42EP1, H1-0, PHF13, RGS5, FSIP1, MVB12B, HS3ST3A1, PPFIA3, BSN, MAP3K8, DAPP1, CABP7, SH3BP4, SNAP47, SKAP2, PCED1B, NCMAP, MMEL1, ADCY4, JARID2, MSRB2, IL17D, MST1R, SLC45A4, CRIM1, CDC37, CYP26B1, KIF12, DCAF5, GLTPD2, LPAR5, SGMS2, RASA3, OCSTAMP, TRAF1, PNMA8B, MCOLN3, PCMTD1, MSI2, RHBDF1, DKK4, NUP93, ZNF518B, HLA-B, ATP8B1, RCAN3, PUM3, FRMD6, FZD1, SNX31, ITPKC, LIME1, LPCAT1, SPDEF, ERP27, KRT17, SVIL, RNF222, TSNARE1, KIAA1549L, ZBTB3, NODAL, CNNM1, TRIM35, SEMA6B, MTHFD1L, GUSB, CNDP1, CEACAM8, FAM193A, ADGRA2, ELFN1, SP2, EVL, FRY, FAM181B, AMN, TMCO6, LAG3, OTOP3, MAP3K7CL, SARM1, LEKR1, SELENOM, ST14, ADCY7, ABTB3, BBS2, B3GALT4, CBX7, HEXIM2, ANXA4, GATA2, RINL, SLC25A28, SFXN3, EHMT1, RABGAP1L, TMEM266, UCN, IGF2BP3, DLG5, ROBO4, RAI1, ZNF609, MEGF6, TPCN2, PPP1R10, TRIL, SAMD12, BAIAP2L2, NADK, PLAAT4, FOXI2, CRIP2, ROBO3, FBRSL1, TBC1D16, ITGAE, NDST1, LGALS3, PPFIBP2, RASIP1, CACNG4, PLCH1, COL20A1, LCN6, ACTG1, CTSZ, MAS1L, ETV6, BCL10, SCAP, VAC14, AGAP2, HIVEP1, GCSAML, ALOX5, SOX10, CAPN1, ZFYVE21, CCDC97, GRIN2D, MYCT1, PLD2, PRRC1, HSPA12B, YPEL4, DHX58, PIEZO2, F2RL1, ITM2B, FOXE3, GRK2, HLA-DQB1, P4HB, PLEKHG7, SRRM3, DLGAP2, NPDC1, SORCS2, TRERF1, CX3CL1, ZNF362, OXT, RBFOX3, CCDC88B, GMDS, IL12A, PXDC1, DOT1L, TMEM37, RASSF9, CD302, SPAG7, KIAA0513, LPAR3, KRT7, ST3GAL6, PIM1, CHCT1, RAB8B, RALGDS, ADAP1, TIMP2, LCN8, ADAMTS7, BEGAIN, ELANE, ADRA2A, RAD52, ESPNL, LRFN1, LASP1, SLC9A3, SYT2, DOK2, PPP1R14A, GUCY2D, HSPG2, RBM20, ENC1, TSPAN1, EAF1, EPB41L4A, KLHDC8A, NEURL3, FEV, CD300LB, TRABD2A, MAD2L2, DHFR, MBOAT4, CILP, ESD, FITM1, PFKFB4, HLA-A, FAT3, PIK3R2, EPB41L5, MAPRE2, NHERF1, TMEM9, MYPOP, STK10, PTPRE, EMP2, ATP6V0E1, AGT, FBLIM1, KRT84, CCDC102A, TK2, RSAD2, MPP2, TCP10L, FGF20, TAS2R40, ARHGAP22, HTT, CORO1A, KCNA5, ANXA3, VAT1L, TMEFF2, CA5A, LSP1, KRT81, CCDC85A, SNX30, ITGB3, OR6S1, CACNA2D1, CTSG, PRRT4, NID1, MLNR, DHRS7, PLXNA2, TUBGCP6, GCNT2, ULK1, TMEM63A, SOCS1, ZMYM1, AIM2, UBE2O, MTHFR, F12, WFIKKN2, CATSPER4, PKDCC, DAB2IP, WNT10B, NOD2, LONRF2, KRTAP5-11, PLCD4, FANCA, ATG2A, A1BG, NOTCH1, SND1, SIX2, SBK2, SUN2, HOXA2, GATAD2B, GSTA4, AHNAK, HDAC4, NPPA, WNK1, TMPRSS9, DHX37, N4BP3, NFE2L3, SHANK2, GNG7, PYCR2, GRB10, INPP5J, CCDC88C, TTLL8, ANKRD11, NME3, CAPZB, TMC2, NR2F1, H3C6, FABP7, SPEG, TECR, FBXL18, IPO8, CLINT1, TEKTL1, TLL2, EMP1, LCE3A, AKAP8L, SLC25A22, FEM1B, ZCCHC14, DRC10, CYP26C1, C1QTNF7, SNTG2, ZFPM1, HEYL, ARID3A, JAKMIP1, RPS26, ESRP2, SCMH1, PTGER2, TAGLN2, SRXN1, PHACTR1, KLF7, GSC, AVP, LRP5, PACC1, ZNF267, FLRT2, FCER1A, TCAP, CCDC149, ZBTB7A, HBP1, POLK, TEX2, RNF44, COL16A1, MGARP, ANKRD44, LMF1, STARD13, VWA7, SFXN5, FYB2, GALNS, CUEDC1, C2CD2, CD164L2, TOR4A, TENM2, URAD, LGI1, CLIC6, BBS5, LPIN2, BST2, PPP1CC, NAV1, WDR45B, IL2RA, UNC13D, OR5H2, PEBP4, MTFMT, SLC2A5, SHANK3, MGAT5B, PMVK

Column: gm500-S7.xlsx-IPA_upstream-Â_2000-2013_Ingenuity_Systems_Inc_All_rights_reserved
Caption: by the transcription factors NLRC5, CIITA, and PML (P < 10-4) (see Additional file **7**)  Additional file 7: Table S6Gene ontologies from DAVID and Ingenuity Pathways Analysis (IPA) analysis using gene lists associated with directionally correlated birth and age differentially methylated probes (DMPs)  Click here for file
Genes (29): SPIC, NKX2-3, PML, DRAP1, CASP8AP2, SOX3, IRF1, POU5F1, IRF2, PADI4, LHX9, RFXANK, IRF7, ZNF219, CITED2, HSF1, ZNF536, NCOR1, CYLD, CIITA, SIM1, RELA, NLRC5, MYOD1, ETV7, STAT3, RFX5, NUPR1, REST

Column: gm500-S4.xlsx-IPA_upstream-Â_2000-2013_Ingenuity_Systems_Inc_All_rights_reserved
Caption: and GDNF and hematological (for example, AIRE, IL12A, and PBX1) development (see Additional file **4**)  Additional file 4: Table S3Gene ontologies from DAVID and Ingenuity Pathways Analysis (IPA) analysis using gene lists associated with birth differentially methylated probes (DMPs)  Click here for file
Genes (359): POMC, THG1L, PKD2, PRDM1, SP2, ASCL1, RPS6KA5, BRAT1, HDLBP, USP4, REST, DDIT4, ANXA1, PTPRR, PHIP, NCOR1, RNH1, ZEB1, PLSCR1, GATA2, STXBP2, TCF12, HUWE1, GIP, THPO, TFAP2C, TP73, HOXB3, CLDN4, DVL2, LCK, NFIA, ARNT2, GHRL, SCD5, UBE4B, CBFB, IL2, TRPS1, LHX9, LOXL3, CEBPA, GCK, GMNN, MBD3, HOXA10, ISL1, ORC4, TGFBR1, MECOM, CD28, FOS, SERPINA6, USP9Y, PSMC4, SHH, CAPNS1, CRTC2, NR3C1, EAF1, ZBTB33, RPL7A, TRH, DECR1, YY2, DYNC2LI1, DAPK1, SLC19A1, KMT2A, NHERF1, CRH, VAMP3, POU4F1, PDCD6, RBM38, SLC1A2, UBA1, SP1, FLT4, EDN1, AXIN1, PIAS2, OPRK1, P4HB, PCGF2, PTP4A1, STAT4, F11R, SIRT5, FDCSP, IFNA2, H1-6, ARNT, ARID4A, H1-1, TAPBP, PPY, DICER1, ANKS1A, RDH11, GPR37, RAB5B, PML, GAL, DLL1, ACP1, JUN, SOX3, DYNLL1, GNAZ, CSF3, GTSE1, TGFB1, TRERF1, CDK2AP1, RUNX3, TCF21, F2, GRIA4, IAPP, ARID4B, CD40, NOTCH1, UBD, RELA, HTT, AEN, RPS27L, MAPK13, LRP1, TFAP2A, KCNIP1, ETS1, CEL, DDIAS, GLI1, HNF4G, VAV2, SAFB, UCN2, STAT5B, NR0B1, SRSF9, IL27, STUB1, PTGER2, AP2S1, B4GALNT2, H6PD, CMTM8, KIFAP3, MRTFA, CYP11A1, PTPRN2, ADAM10, KCNIP4, KLF12, GATA4, TBX19, JARID2, SMO, PAK1, DAPK2, ATXN1, GNRH1, PYCR2, ORC3, NLRC5, AP3D1, RFX5, MTA1, NTNG2, VIP, CALCR, TRPV1, NPY, SPARC, TANK, CRHR2, NFKB1, ERG, BCLAF1, CYP21A2, STAT3, FAS, MUC13, SKI, DDB2, RPL23, GATA6, COMMD3-BMI1, PARP9, KLRC3, BRD2, EIF4G2, STIL, HTATIP2, DHH, CPE, IKZF1, TAF9, CALCA, RYBP, CDKN1B, HTR1A, TNF, EFNA2, TNIP2, DMTN, TCF7, SLC2A4, ZFPM2, RPS6, PITX3, IRF1, KLF8, EBF1, CSK, PLAG1, HINT1, RFX6, FYB1, NR3C2, PITX2, RPL24, CIITA, BCL11B, EFNB1, QKI, SP3, CREBBP, CACNB2, SIM1, MITF, RRAS2, IQSEC1, ARG2, CNOT3, TBX21, CDC6, TRIM41, TP53, CBX4, RPS7, PLAC8, NECAB2, IRF7, NLRP12, BTG1, SCN7A, ATP8A2, PROK2, NPS, CUL1, DNMT3A, MYOD1, TLE6, IFNL1, IL1B, SSTR2, HRAS, CBX2, RAD23A, LIF, TAP1, CRCP, GDF3, RPL11, TOM1L1, NUCB2, S100P, SLC9A3, KCNIP3, EEF1E1, ESR2, FLT1, P4HA1, SFTPB, PDGFRA, TCF3, ASGR2, RARA, PRDM5, IFNG, MAOA, WNT7A, RARG, GALP, TFEB, SPRR3, RANBP9, OSM, PTH, REV3L, AVP, WNT1, SPTBN1, NFATC3, CNGB3, NR5A1, PSMA2, ZKSCAN3, ATG9B, EBI3, CARTPT, CREB1, RAMP3, JAK2, KIF3B, SENP1, BDNF, TGFBI, IFI30, AKAP13, NTRK1, RFXANK, FGF2, PSMB9, LRP5, FGF14, CBL, MAST2, MKI67, NRL, TAX1BP3, IRF2, DMD, ADCYAP1, EPGN, BMP4, IFT88, CTNNB1, PSMD6, PRL, POFUT1, CUL7, SHARPIN, PRKD1, ESRP2, GLP1R, CLDN3, SNCB, ARHGEF17, AP1M1, NAP1L2, EGF, LMNA, AVPR1B, RPS27, DRD3, PIAS4, CLCN1, UNC93B1, PRKG2, CNTN1, ADM2, OGA, HIF1A, BMP2

Column: gm500-S8.xlsx-IPA_upstream-Â_2000-2013_Ingenuity_Systems_Inc_All_rights_reserved
Caption: analysis of genes that showed a continuum of methylation change from preterm birth to 1**8**  Additional file 8: Table S7Gene ontologies from DAVID and Ingenuity Pathways Analysis (IPA) analysis using gene lists associated with directionally opposed birth and age differentially methylated probes (DMPs)  Click here for file
Genes (95): SNW1, NOTCH1, USP9Y, ZFPM2, PLAG1, ZKSCAN3, SIN3A, PSMC4, IGF2BP1, PSMA2, SKP2, NONO, ZNF202, EPAS1, EAF1, KCNIP1, TFEB, FOXP1, JARID2, ORC1, PITX2, PIAS4, PSMD6, TBX1, CREB1, LMNA, CEBPA, WT1, TP53, PLSCR1, SP6, TCF7, GATA2, ORC3, ZNF536, CDC6, ATM, KCNIP4, KCNIP2, CD4, HIF1A, TRRAP, QKI, POU4F1, JUN, SMAD4, MTA1, ISL1, HDAC1, SPEN, ZNF219, ETV7, COMMD3-BMI1, RECQL4, SP2, PSMC5, TCF4, CEBPE, IKZF1, MECOM, AP2M1, CUL1, CBL, RECQL, SNCA, RUNX1T1, SP3, AP2S1, ORC6, EBF1, SIM2, CD8A, HLX, MCM3, MCM4, SMARCE1, RYBP, RFX6, AP2B1, SP1, LEF1, MAF1, ETV6, MRE11, NR3C2, ATF2, ORC4, ARNT, ETS1, NR5A1, ERG, EAF2, RBBP5, NR3C1, STAT4

Column: gm500-S3.xlsx-Preterm_birth-DMPs-UCSC_RefGene_Name
Caption: and identified 1,555 DMPs (birth DMPs; FDR < 0.05) (Figure 1A,B; see Additional file **3**)  Additional file 3: Table S2Birth differentially methylated probes  Click here for file
Genes (548): AP5Z1, JPH3, TECR, CCDC33, PRR29, MTMR7, AKAP8L, MTSS1, SPTBN5, CYP11A1, SBF1, DDR1, GPR4, OTOF, WNT4, ARMC7, LHFPL2, GPR39, DHRS3, RFX8, PEBP4, RPS6KA2, SNX29, CYP26C1, KCNA6, CYRIA, DRC1, WDR82, TSBP1, VSX2, ZBTB46, HGFAC, ACAP3, IRF1, HIVEP2, DSCAML1, SNAP47, TBCD, IQGAP3, EEFSEC, ARHGAP45, SYNGAP1, CCR7, SH3RF3, MUC2, SALL4, CCDC97, SHANK3, PSMC5, TRH, CREB3L2, GAL3ST2, EFNB3, PLSCR1, MRC2, MEGF10, ESPNL, FAM163A, CYP4F22, LDLRAD2, MMP11, SFTPC, SEMA4B, RASA3, NFIX, VPREB1, ANKRD33B, IL2RA, PLCD1, CYB561, LAMB2, PLEKHA6, LY6G5C, TCIRG1, RAI1, CLIC3, NOTCH1, N4BP3, FAM171A2, TBC1D24, NACC2, UCN, DLEU7, E4F1, RAB43, ARAP2, CACNA2D3, ALX4, EMILIN1, ZNF34, PBX4, AP2A2, ANKRD44, WNT3A, DMTN, HLX, MYO1C, C6orf132, SOX18, PLEKHA7, NEURL1B, CHSY1, SLC16A3, SLC35F3, CCDC124, PCYOX1L, HS3ST3B1, LRP1, H2BC18, SPNS3, SLC71A1, FRMD4A, SKI, TNS1, ATG16L2, CLASRP, CDC42EP1, WNT10A, KIR3DL1, ITPKA, ADAP1, CDHR2, KMT2C, MRGPRE, VAC14, UNC93B1, ZBTB44, KLHL30, PLCH2, PRAG1, BIK, PBX1, RGS14, HMHB1, ITPKB, PRDM13, ZMIZ1, GGN, AHNAK2, ZBED3, SUSD1, LMNB2, CARD11, LASP1, DOK1, ACOT7, NKX6-2, LIG1, JADE2, DAW1, KRT37, ARHGEF18, CCDC74A, MYT1L, FAM169A, LRRC25, GRK5, ZNF740, CFAP54, AVP, SEMA6B, BEGAIN, GNG7, RCC2, DAB2IP, EGFL8, TSPAN16, RUNX1T1, GALNT2, MYH10, BGLAP, ANTXR2, IL17REL, ATPAF2, EVL, ERI3, RBM46, ADCY7, CCDC102A, WDR33, BIN3, KDM4B, FGFBP2, TRERF1, ERICH6, CCNI2, ARMC2, MYLK2, TMEM184A, IRF8, MROH6, CELSR1, SAFB, PLAAT4, MVB12B, SIAH2, PRRT4, GDF2, CDH23, SH3TC1, C19orf33, SLC16A11, TBX2, DNAJB1, CDR2, H3C6, METRNL, NHSL1, LGALS9C, SLC43A1, CCND2, TNXB, RFLNA, EPHA2, PACSIN1, CNOT12, DGKZ, CCDC93, SPAG4, EBF4, ME1, HORMAD2, TMEM40, TTLL11, ZNF418, ZBTB12, ADA, P2RX7, NUP210, ADSS1, PYCR2, APCDD1, ATG9B, SLAMF1, TMEM263, PDSS2, RNF144A, CD5, PRPH, MAP3K8, RUNX1, ZBTB7B, JARID2, IL12B, ARHGEF17, ZC3H12A, PLXNA1, TMEM163, LGALS9B, ZIC5, IFITM1, NCKAP5L, PTPN6, ANAPC16, RBFOX3, PITPNM2, GRAMD1B, CCNO, TINAGL1, HSPA1L, WNT9A, DOCK6, HLA-B, SPMAP1, PLBD1, MRTFB, SPATA33, NTF3, TULP1, C2orf81, RUNX3, ENC1, GRIK4, FAM163B, COL16A1, PLD2, PLXND1, RBM20, CRIP2, TMTC2, SDC4, HIVEP1, RASGEF1A, VWF, PLEKHG7, DIP2C, RCOR2, KLB, ATP6V0E1, DNAH17, PLLP, SEMA5B, PHRF1, SALL3, FAM180A, SPTBN2, CPLANE2, PLCH1, MYOM3, MDGA1, GTSF1, ALDH3B1, HHIP, TRIO, CCDC88C, PNMT, HOXA10, CDK3, SELENOM, FERMT1, TLX3, PEF1, SBF2, FOXN1, CHD4, RYBP, TDRP, DDAH2, HLA-E, IGSF21, AIP, DLGAP2, IRAK2, ESRP2, ZCCHC24, CDHR1, PRODH, ACTB, MTA1, MCF2L2, NLGN2, FOXK2, MYLK3, CALY, LRPAP1, SECTM1, FMN1, VAMP2, CYP46A1, MAN2B1, CYTH4, SLC18A2, TTLL8, ASIP, ABAT, HS3ST1, TSC22D1, EVPL, CAPZB, WNT7B, CATSPER4, EPHB3, PTGFRN, HLCS, CDH1, ADGRD1, TSPAN18, TMEM132E, GMEB2, NFKBID, ARHGEF19, GABRA4, PTGER4, HNRNPUL1, NRSN2, FOS, DENND2D, CNR2, CDH5, A2ML1, BHMT, FBRSL1, NOC4L, TTF1, HLA-DMB, SLC19A1, ARPP21, SFXN5, TPPP, SDCBP2, FXYD2, ZC3H12D, CD81, CD300A, OGFR, NR5A1, DAGLA, HBZ, NES, TFAP2A, KAZALD1, MYOM2, NOS1, VOPP1, RGCC, LRRK1, AIRE, BCL9, ZNF710, HDAC4, ZC3H3, CLMB, AHRR, TXNRD2, INPP5A, FAM170B, OTUD7B, ARG2, MGAT5, TCERG1L, LRFN2, ZNF236, TMEM63A, HLA-DOA, DCHS1, SRSF12, ARID3A, KNOP1, SLC45A4, FBXO36, SYT7, SLC6A17, ICMT, CPXM2, FBXL14, TEN1, TBL1XR1, SMIM20, CLDN15, EPPK1, RPH3AL, IGFN1, AKNAD1, ART3, PPP1R10, WNK4, RARA, PROKR1, PHLDB1, MRM1, SLC44A4, IFNL1, EBF1, ALPG, MAP3K6, NKAIN2, CAMKV, CDH15, SLC9A1, SPON1, DPF3, YWHAG, VAMP5, RASAL3, SLC30A3, SERPINB1, SCFD2, CXXC5, FOXK1, SASH1, GPRIN2, SDK1, GLIS1, GSTA4, GP9, CPSF4L, LOXL2, SLC41A1, NODAL, TMEM101, CFAP73, PTDSS2, HEG1, HLA-A, MAFB, ASGR1, GPC2, JAZF1, CFAP251, TSPAN2, LCN6, ARK2C, RBPMS2, DKK4, CHD5, PXDC1, KCNE3, TVP23A, TGFBR3, ADCY3, GNA14, MCF2L, TSNARE1, FITM1, PPP1R14B, CYP2U1, SLC2A5, LRP5, KRT2, MTFMT, SLC7A8, AOX1, KSR1, PPIH, TOR4A, PRKCE, ZCCHC7, ADGRA2, TUBGCP6, RAB11FIP4, SH2D4A, ADORA2A, IPO13, XXYLT1, RXRA, GIP, KCNN4, BSN, DAAM1, ZNF575, SAXO1, MYO1D, EXOC3L4, SPHK2, ITGBL1, GPR68, RFX4, ANO9, PCGF5, RNASE3, ALKBH5, FBXL18, KRT19, KCNT1, TMEM140, ZNF346, STX11, CMYA5, BTBD17, LRP3, MCOLN3, SYNDIG1, CSF1R, CPEB4, KCNK4, CNTNAP1, PATL2, PLSCR3

Column: gm500-S6.xlsx-IPA_upstream-Â_2000-2013_Ingenuity_Systems_Inc_All_rights_reserved
Caption: birth DMPs and age DMPs showed similar ontology and pathway enrichments (see Additional file **6**)  Additional file 6: Table S5Gene ontologies from DAVID and Ingenuity Pathways Analysis (IPA) analysis using gene lists associated with age differentially methylated probes (DMPs)  Click here for file
Genes (79): SP3, EZH2, RFX2, TP53, HTT, ESR2, AP2B1, USF2, RFX1, PKNOX1, SOX3, PBX1, RBPJ, CBFB, THRB, NR1H2, MRTFB, PITX2, SMAD5, STAT2, SRF, HOXB3, GATA2, TSC22D3, MRTFA, GATA4, ELK1, KLF2, STAT1, SP1, HOXA7, NR3C2, GATA1, ETS2, NKX2-3, SUZ12, SMARCA4, MYOD1, IRF7, RFXANK, KLF7, ABRA, RFX5, NOTCH1, HOXD11, PCGF2, MSX1, ZNF423, NFATC2, SOAT1, ARNT2, PGR, GLI1, FOSB, PRDM1, HOXD3, CREBBP, MEOX1, NLRC5, SOX9, HIF1A, FHL2, DLX5, HOXB9, EPAS1, PML, SOX5, FOXC1, CTNNB1, KLF9, CDK2AP1, SIM1, MSX2, RUNX2, SSBP1, NR3C1, CIITA, CDX2, HOXA9
